Paper: PMC5673121
Gene lists read by software from the paper's tables and supplementary files (Rummagene). Names were converted to human gene symbols, whatever the organism studied; row order is not kept.

Column: v1.xml-Table_1-Sirtuin
Genes (7): SIRT1, SIRT2, SIRT3, SIRT4, SIRT5, SIRT6, SIRT7
